Gene lists read by software from the paper's tables and supplementary files (Rummagene). Names were converted to human gene symbols, whatever the organism studied; row order is not kept.

Genes (104): ABCA13, ABO, ADAM22, ADAMTS9, ADCY10, AIG1, ALDH16A1, AMPD2, AP4B1, ATP10B, BCKDHA, BOD1L1, CADM2, CAND1, CARD8, CEBPA, CELSR1, CERK, CFTR, CGNL1, CLASP2, CNBD1, COL22A1, CYP2D6, CYP2W1, DCAF8, DHX32, DNAH6, DNMT3A, DOCK2, DSCAML1, EFCAB6, ELK3, ERBB4, FAT1, FLT3, FREM2, GAS6, GAS7, GATA2, GLIS3, GPR101, GRIK4, GRM8, GUCY2D, HELZ2, HERC4, HNRNPH3, IDH1, IKBKB, ITGAD, KCNK13, KSR2, LAMA2, LDLRAD3, LEPR, LIN28B, MAPRE3, MDM2, MED24, MIOS, MSANTD3, MUC5B, MYB, MYH2, NAGLU, NF1, NPM1, NRAS, NRL, NUGGC, PHACTR1, PPP1R3A, PRDM16, PRX, PSME4, RBM34, REC114, RHBDF1, RNF10, RNF212, SALL1, SEMA4D, SH3TC2, SHC1, SRSF2, TBX18, TCF20, TIMM17B, TP53, TPTE, TRIM45, TRPM7, TSHZ2, TSKU, U2AF1, U2AF2, ZBTB4, ZC3H18, ZFHX3, ZNF343, ZNF454, ZNF692, ZNF729
Column: 41467_2019_11591_MOESM3_ESM.xlsx-CompiledVariantData-Gene
Caption: used to determine which mutations were expressed in each tumor sample (Methods)25. eWGS (Fig. **1**)  Supplementary Data 1

Genes (560): ABHD12, ACADM, ACOT7, ACTR1B, ACTR2, ADAM17, ADCY7, ADD1, ADGRE5, ADHFE1, ADK, ADRB2, AHNAK, AHR, AIDA, AKAP11, AKIRIN2, ALOX5, ANAPC16, ANKRD44, ANXA11, AP1M1, AP2B1, APBB1IP, APP, ARF6, ARHGAP17, ARHGAP25, ARHGAP27, ARHGAP30, ARHGAP45, ARHGEF3, ARL2BP, ARPC1B, ARPC2, ARPC5, ATF7, ATG5, ATP1B1, ATP2B1, ATRAID, B3GALT4, B3GNT5, BAK1, BCL7B, BLCAP, BNIP3L, BSCL2, BTK, C1orf216, CALCRL, CALHM2, CALM1, CAMK1D, CAP1, CAPN11, CAPN12, CAPN2, CAPZA1, CARD8, CASP8, CAST, CBL, CBY1, CCDC107, CCDC12, CCDC6, CCDC97, CCT4, CD109, CD200, CD2AP, CD34, CD4, CD44, CD47, CDC37, CDC42, CEBPB, CHMP3, CHRAC1, CHRFAM7A, CHTF8, CIITA, CIMAP1B, CISD2, CISH, CLDND1, CLEC3B, CLIC4, CLN5, CMTM3, COASY, COMMD7, COMT, COP1, CPQ, CPSF7, CREB5, CRIP2, CRYL1, CRYZ, CSF2RA, CSK, CSRP1, CTSB, CYLD, CYP20A1, CYSLTR1, CYSTM1, CYTH1, CYTIP, DAB2, DALRD3, DAP, DAXX, DCUN1D3, DDHD1, DDX17, DHRS1, DIDO1, DNAAF9, DNAJB4, DNMT3B, DNTTIP1, DOCK1, DOCK8, DOK1, DPH1, DPYSL3, DRC8, DSC2, DSTN, DUSP18, DUSP22, DUSP3, DYNC1H1, DYNC1LI2, DYNLT3, EGLN3, EHD2, ELK3, ELL2, EMB, EMC10, EMID1, EMP1, EPDR1, ERC1, ERGIC1, ERI1, ERMP1, ESYT2, ETS1, F11R, FAIM, FAM13A, FAM177A1, FAM219B, FAM241A, FAR2, FBXO34, FEZ2, FGD4, FGR, FHL1, FIBP, FKBP1A, FNTA, FPGS, FRMD4B, FTCDNL1, GAS7, GCA, GCH1, GGA1, GIMAP6, GIT2, GLIPR2, GLT8D1, GLUD1, GMFB, GMIP, GNAI2, GNAI3, GNB1, GNG10, GNPDA1, GNPTAB, GOLPH3, GPAT3, GPR146, GPR183, GPS2, GUCY1A1, GUK1, HACD4, HCK, HEATR5B, HEBP2, HEXA, HIF1A, HIP1, HK1, HLA-DMB, HLA-DPA1, HLA-DPB1, HLA-DQA1, HLA-DQA2, HLF, HNMT, HNRNPUL1, HOOK2, HSBP1, HTATIP2, IAH1, ICA1, IDS, IFNGR1, IFT57, IL10RB, IL17RC, IL17RE, IL1RAP, IL27RA, IL4R, IL6R, IMPDH1, INPP5F, IPO11, IQGAP1, IQGAP2, IRF1, IRF2, IRF2BPL, ISCU, ITGB1BP1, ITM2C, JAML, JMJD1C, KDELR1, KHDRBS2, KLF13, KLF3, KLF6, KPNA4, KRAS, LASP1, LILRB2, LMF2, LPCAT4, LPGAT1, LPIN1, LPP, LPXN, LRP10, LRRC63, LRRC70, LTBR, LYN, MACC1, MAMDC2, MAN2B1, MAP2K1, MAP2K3, MAP3K11, MAP4, MAP7D1, MAPK1, MAPKBP1, MARCHF7, MAVS, MBP, MCL1, MED10, MED7, MGAT1, MGRN1, MILR1, MINDY2, MLF2, MLX, MOB3A, MPZL2, MRPL34, MRPS18B, MRPS21, MSRA, MSRB1, MTCH1, MTIF3, MUS81, MYADM, MYL6B, MYRF, NAAA, NABP1, NBDY, NCF2, NDFIP1, NDUFA10, NDUFC1, NDUFV2, NECAP2, NEK6, NHERF1, NIT2, NPTX2, NR3C1, NR6A1, NUDT3, OLIG1, ORAI1, OSTF1, OVCA2, P2RY14, P4HTM, PABIR1, PACSIN2, PAFAH1B1, PAFAH1B2, PANK3, PAQR8, PBX3, PCBP1, PCF11, PDCD6, PDE7B, PEX11B, PFDN1, PGM2L1, PGRMC1, PGS1, PHF20, PHYKPL, PIK3R5, PIM3, PJA2, PLEC, PLEKHB2, PLP2, PNMA1, PNPLA6, POC1B, PPCDC, PPFIBP1, PPM1M, PPP1CB, PPP2R5A, PPP3CC, PPP6R1, PRKAA1, PRKAG2, PRKCB, PRMT2, PRMT2IP, PRORP, PRPSAP1, PRR5L, PRR7, PRXL2C, PTAR1, PTGES3, PTMS, PTP4A3, PTPN1, PTPN6, PTPRA, PTPRC, PXN, PYM1, RAB11FIP1, RAB29, RAB2A, RAB38, RABIF, RABL2B, RAC1, RALA, RASA2, RBCK1, RBMS1, RBPMS, REEP3, RELL1, RFX2, RGP1, RGS14, RGS19, RHBDD2, RIMKLB, RIPOR2, RNF125, RNF126, RNF14, RNF19A, RNF2, RNF213, RNF34, RNF7, ROBO3, RPL24, RPL29, RPL35A, RPS6KA3, RTL8A, RXFP1, S100A10, SAMD9L, SAMHD1, SAT1, SAYSD1, SCAMP2, SCN9A, SCPEP1, SDCBP, SDF4, SDHC, SDHD, SDR39U1, SEC31A, SELENOP, SELENOW, SEMA4D, SEPTIN11, SERPING1, SETX, SFXN3, SH3BP2, SH3GLB1, SH3TC1, SHARPIN, SHFL, SHISA5, SHKBP1, SLC25A24, SLC25A43, SLC2A6, SLC35A5, SLC35H1, SLC38A1, SLC50A1, SLC52A2, SLC66A3, SLC7A6, SMAD3, SMG5, SMIM14, SMIM15, SMIM29, SNX10, SNX14, SNX2, SNX20, SOCS2, SOCS3, SORT1, SP3, SPACA9, SPAG9, SPATA20, SPOP, SPTBN1, SSH2, ST6GALNAC4, ST6GALNAC6, STAC3, STARD3NL, STK10, STN1, STON2, STX10, STX7, SVIL, SYK, SYNE3, SYNJ2, TACC1, TANK, TAPBP, TCEAL3, TCEAL4, TCN2, TGFBR1, TGFBR2, THEM4, THEMIS2, TIMM13, TINF2, TLE5, TM4SF1, TMEM134, TMEM14C, TMEM154, TMEM243, TMEM43, TMEM50B, TMEM60, TMEM71, TMEM80, TMOD3, TMUB2, TNFRSF18, TNFRSF1A, TNFRSF1B, TNFRSF21, TNFRSF4, TNFSF12, TNS3, TOM1L1, TOP2B, TPM3, TPM4, TRAF4, TRAF5, TRAM1, TRIM47, TRIOBP, TRIQK, TRPS1, TSC22D3, TSEN34, TSPAN2, TUBB6, TXNDC12, UBE2A, UBE2D1, UBE2D2, UBE2E2, UBE2L3, UBE2Z, UBL3, UBQLN2, UCP2, ULK3, USP4, VAMP2, VAMP3, VANGL1, VAT1, VIM, VNN1, VPS26A, VPS26C, VPS29, VPS8, VRK2, VSIR, WAS, WASHC2C, WASHC3, WDFY2, WDR35, WDR49, YWHAQ, ZBTB38, ZEB1, ZMYND11, ZNF467, ZSCAN18
Column: 41467_2019_11591_MOESM7_ESM.xlsx-a_GATA2_R361_Subclone_4_DEGs-SubGene
Caption: protein synthesis requirements of rapidly proliferating cells (Fig. 7f, Supplementary Table 4, Supplementary Data **5f**)  Supplementary Data 5

Genes (320): ACTN1, ADGRE5, AHNAK, AHR, AKIRIN2, ANGPT1, ANKRD28, ANXA1, ANXA2, AP1S2, APLP2, ARHGDIB, ARL6IP5, ARPC1B, ARPC2, ARPC3, ATP2B1, ATP8B4, AZU1, BEX4, BNIP3L, BTG2, C12orf57, C12orf75, C1QTNF4, CALCOCO2, CALCRL, CALM2, CALR, CAMK1D, CARD19, CAST, CCNI, CCS, CD24, CD34, CD37, CD38, CD44, CD47, CD52, CD74, CD82, CD9, CD99, CDCA7, CDK6, CDKN2C, CFD, CHD2, CHRFAM7A, CIRBP, CLIC1, CNST, COMMD7, CRIP1, CRIP2, CSF3R, CST3, CSTA, CSTB, CTSG, DAPK1, DAZAP2, DDAH2, DDX5, DHFR, DOCK8, DSTN, DUT, EEF1D, EGFL7, EIF1, ELANE, ELMO1, EMB, EMP3, EREG, ETS2, FABP5, FBL, FCER1G, FGFR1OP2, FLOT2, FOS, FOSB, FTH1, FYRD1, GAMT, GATA2, GCSAML, GLIPR1, GLIPR2, GPAT3, GPSM3, GPX1, GUCY1A1, H2AC18, H2AC19, H2AC6, H2AZ1, H3-3B, HACD4, HCST, HEATR5B, HELLS, HLA-DMA, HLA-DPA1, HLA-DPB1, HLA-DRA, HLA-DRB1, HLA-DRB5, HMGA1, HMGB2, HMGN2, HMGN4, HNRNPA1, HSPD1, IDS, IGFBP2, IGLL1, IL1RAP, IQGAP2, ITM2C, JUNB, KLF2, KLF6, KRT17, LAT2, LGALS1, LIMD2, LMNA, LPXN, LRP10, LRRC70, LRRFIP1, LRRFIP2, LTBP1, LYN, MAMDC2, MATK, MBNL1, MBOAT7, MCM4, MDK, MEF2C, MIF, MLLT3, MPO, MT-ATP8, MT-CO1, MT-CYB, MT-ND3, MT-ND4L, MYADM, MYC, MYL12A, MYL6, MYO1G, N4BP2L2, NABP1, NAP1L1, NCF4, NCOA4, NDFIP1, NFE2, NFKBIA, NPM1, NPTX2, NPW, NR3C1, NUCLEOLIN, OAZ1, PBXIP1, PCLAF, PCMTD1, PCNA, PDLIM1, PHYKPL, PIM1, PLP2, PNISR, PNP, PNRC1, POLD4, PPA1, PRKCB, PRMT2, PRSS21, PRTN3, PTP4A3, PTPN6, PTPRC, R3HDM4, RAB37, RAB6A, RABAC1, RAC1, RAC2, RANBP1, RASGRP4, RBPMS, RCSD1, RGL2, RGS14, RHEX, RHOB, RHOC, RHOG, RIN3, RNASE2, RNF11, RNF24, RPL13, RPL13A, RPL14, RPL17, RPL18, RPL18A, RPL19, RPL21, RPL22, RPL23, RPL23A, RPL24, RPL27A, RPL32, RPL35, RPL36, RPL36A, RPL37A, RPL38, RPL39, RPL7, RPL8, RPL9, RPLP1, RPLP2, RPS11, RPS12, RPS13, RPS15, RPS15A, RPS16, RPS17, RPS18, RPS19, RPS2, RPS20, RPS21, RPS23, RPS24, RPS27A, RPS28, RPSA, RRM2, RSRP1, RTN4, RXFP1, S100A10, S100A11, S100A4, S100A6, SARAF, SAT1, SCN9A, SDCBP, SDCCAG8, SELENOP, SEPTIN11, SFXN3, SH3BGRL, SH3BGRL3, SMIM24, SMYD3, SOCS2, SPI1, SQSTM1, SRGN, SSBP2, STAB1, STARD3NL, STAT6, STING1, STK4, STX7, SVIL, TAGLN2, TAOK3, TESPA1, TFPI, TIMP1, TK1, TLE5, TM4SF1, TMEM106C, TMSB10, TMSB4X, TNFRSF4, TP53I3, TPM4, TRAPPC1, TSC22D3, TSPAN2, TSPO, TUBA1A, TUBB6, TYMS, TYROBP, UBA52, UBE2B, UCP2, UHRF1, UQCRH, VIM, VPS29, VSIR, YWHAZ, ZFP36L2, ZWINT
Column: 41467_2019_11591_MOESM7_ESM.xlsx-b_GATA2_R361_mutant-cell_DEGs-Gene
Caption: protein synthesis requirements of rapidly proliferating cells (Fig. 7f, Supplementary Table 4, Supplementary Data **5f**)  Supplementary Data 5

Genes (521): ACADVL, ACOT7, ACSM3, ACTR1B, ADAM15, ADAM17, ADCY7, ADD1, ADHFE1, ADK, ADRB2, AGO4, AHNAK, AHR, AIDA, AKIRIN2, ALDH2, ALOX5, ANAPC16, ANKRD44, ANTXR2, ANXA11, ANXA5, AP1S2, AP3S1, APBB1IP, APP, ARF6, ARHGAP25, ARHGAP27, ARPC1B, ARPC2, ARPC5L, ASPH, ATF7, ATG5, ATP1B1, ATP2B1, B3GALT4, B3GNT5, BLCAP, BNIP3L, BSCL2, C1orf216, CALCRL, CALHM2, CALHM6, CALM1, CAMK1D, CAPN11, CAPN12, CAPN2, CASP8, CAST, CBL, CBR1, CCDC6, CCDC97, CD109, CD200, CD2AP, CD34, CD4, CD44, CD47, CDC37, CEBPB, CHCHD10, CHMP3, CHRAC1, CHRFAM7A, CHTF8, CIDEB, CIITA, CIMAP1B, CISD3, CISH, CLDND1, CLIC4, CLN5, CNDP2, CNPY3, COASY, COMT, COP1, COX20, CPNE2, CPQ, CPSF7, CREB5, CRIP2, CRYL1, CRYZ, CSF2RA, CSTB, CTSB, CYLD, CYSLTR1, CYSTM1, CYTH1, CYTIP, DAP, DAXX, DBNDD2, DCUN1D3, DDHD1, DDOST, DIDO1, DNAAF9, DNAJB4, DNMT3B, DOCK1, DOCK11, DOCK8, DOK1, DPH1, DPYSL3, DRC8, DSC2, DSTN, DUSP18, DUSP22, DUSP3, DUSP6, DYNC1H1, DYNC1LI2, DYNLT3, EFHD2, ELK3, ELL2, EMB, EMP1, ENG, ERAP2, ERI1, ERMP1, ESYT2, ETS1, EXOC1, FAIM, FAM177A1, FAM241A, FAR2, FEZ2, FGD4, FGR, FHL1, FIBP, FKBP1A, FNTA, FRMD4B, FTCDNL1, GAS7, GCA, GGA1, GIMAP6, GIT2, GLIPR2, GLT8D1, GLUD1, GMIP, GNAI2, GNAI3, GNB1, GNG10, GNPDA1, GPAT3, GPR146, GPR183, GPS2, GUCY1A1, HACD4, HCK, HEATR5B, HEBP2, HEXA, HEXB, HGSNAT, HIP1, HLA-DPB1, HLA-DQA1, HLA-DQA2, HLF, HMOX2, HNMT, HNRNPUL1, HOOK2, HSBP1, HSPB1, HTATIP2, IAH1, ICA1, ID1, IDS, IFNGR1, IFT57, IL17RC, IL17RE, IL1B, IL1RAP, IL27RA, IL4R, IL6R, IMPDH1, INPP5F, IPO11, IQGAP1, IQGAP2, IRF1, IRF2BP2, IRF2BPL, ITGB1BP1, ITM2C, ITPR1, JAG1, JAGN1, KDELR1, KHDRBS2, KLF13, KLF3, KLF6, KPNA4, LASP1, LILRB2, LMF2, LMO2, LPGAT1, LPIN1, LPP, LPXN, LRRC63, LRRC70, LYN, MACC1, MAMDC2, MAN2B1, MAP2K1, MAP2K3, MAP3K11, MAP4, MAP7D1, MAPKBP1, MARCHF7, MAVS, MBP, MCL1, MDFI, MED10, MED7, MGAT1, MGRN1, MILR1, MINDY2, MKKS, MLF2, MLLT11, MLX, MOB3A, MOCS2, MPC1, MPZL2, MRPL18, MRPL34, MRPS18B, MRPS21, MSRA, MSRB1, MTIF3, MUS81, MYADM, MYRF, NAAA, NABP1, NBDY, NCF2, NDFIP1, NDUFA10, NDUFV1, NECAP2, NEK6, NFKBID, NHERF1, NIT2, NMB, NPDC1, NPTX2, NR3C1, NR6A1, NUDT3, OLIG1, ORAI1, OSTF1, P2RY14, PABIR1, PACSIN2, PAFAH1B1, PAFAH1B2, PAK1, PANK3, PAQR8, PARP14, PCBD1, PCBP1, PCF11, PDCD6, PDE7A, PDE7B, PDE9A, PEBP1, PEX11B, PGRMC1, PGS1, PHF20, PHYKPL, PIK3R5, PIM3, PLEC, PLEKHB2, PLOD3, PLP2, PNPLA6, POC1B, PPCDC, PPFIBP1, PPM1H, PPM1M, PPP1CB, PPP3CC, PPP6R1, PRKAA1, PRKAG2, PRKCB, PRMT2IP, PRORP, PRR13, PRR5L, PRXL2C, PSTPIP1, PTAR1, PTP4A3, PTPN1, PTPRA, PTPRC, PXN, PYGL, RAB11FIP1, RAB29, RAB5IF, RABIF, RABL2B, RAC1, RALA, RASA2, RBCK1, RBMS1, RBPMS, REEP3, REEP5, RELL1, RFX2, RGP1, RGS19, RHBDD2, RIMKLB, RIPOR2, RNF125, RNF126, RNF14, RNF19A, RNF2, RNF213, RNF34, RNF7, ROBO3, RP2, RPS6KA3, RPS6KA4, RSRP1, RXFP1, S100A10, S100B, SAMD13, SAMD9L, SAMHD1, SAT1, SCARB2, SCN9A, SCPEP1, SDF4, SDHD, SDR39U1, SEC31A, SEL1L3, SELENOW, SEMA4D, SEPTIN11, SEPTIN9, SERPING1, SETX, SFXN3, SH3BP2, SH3GLB1, SH3TC1, SHFL, SHKBP1, SLC25A24, SLC25A43, SLC2A5, SLC2A6, SLC35A5, SLC35H1, SLC38A1, SLC45A3, SLC66A3, SLC7A6, SMG5, SMIM15, SMYD2, SNX10, SNX14, SNX2, SNX20, SOCS2, SOCS3, SORBS3, SORT1, SP3, SPACA9, SPAG9, SPATA20, SPATS2L, SPTBN1, SS18, SSH2, ST6GALNAC4, STAC3, STK10, STN1, STRADA, STX10, STX7, SUCNR1, SVIL, SVOPL, SYK, SYNJ2, TACC1, TANK, TAPBP, TCEAL3, TCN2, TESPA1, TGFBR1, TGFBR2, THEM4, THEMIS2, TIMM13, TINF2, TLE5, TM4SF1, TMEM14A, TMEM14C, TMEM154, TMEM243, TMEM273, TMEM43, TMEM50B, TMEM60, TMEM71, TMEM80, TMLHE, TMOD3, TMPRSS9, TMUB2, TNFRSF18, TNFRSF1A, TNFRSF1B, TNFRSF4, TNS3, TOM1L1, TPM4, TRAF5, TRIM14, TRIM47, TRIOBP, TRIQK, TRPS1, TSEN34, TSPAN2, TSPAN4, TUBB6, TXN, TXNDC12, UBE2A, UBE2D1, UBE2D2, UBE2E2, UBE2L3, UBE2Z, UBL3, UBQLN2, UCP2, UPP1, USP4, USP7, VAMP2, VAMP3, VANGL1, VAT1, VIM, VNN1, VPS26C, VPS29, VPS8, WDFY2, WDR49, YWHAQ, ZBTB38, ZEB1, ZNF467, ZSCAN18
Column: 41467_2019_11591_MOESM7_ESM.xlsx-c_GATA2_R361_whole_sample_DEGs-Gene
Caption: protein synthesis requirements of rapidly proliferating cells (Fig. 7f, Supplementary Table 4, Supplementary Data **5f**)  Supplementary Data 5

Genes (195): ABHD12, ACOT7, ADAM17, ADCY7, ADGRE5, ADRB2, AHNAK, AHR, AKIRIN2, ALOX5, ANXA11, AP1M1, ARF6, ARHGAP27, ARHGAP30, ARPC1B, ARPC2, ARPC5, ATF7, ATP2B1, ATRAID, B3GALT4, BAK1, BCL7B, BLCAP, C1orf216, CALHM2, CALM1, CAMK1D, CAP1, CAPN2, CAPZA1, CASP8, CAST, CCDC107, CCDC12, CD2AP, CD34, CDC42, CEBPB, CHMP3, CIMAP1B, CLEC3B, COASY, CRIP2, CRYL1, CSF2RA, CTSB, CYTH1, DALRD3, DCUN1D3, DHRS1, DNAAF9, DNTTIP1, DUSP18, DUSP22, EMC10, FGR, GAS7, GCH1, GLIPR2, GLT8D1, GLUD1, GMFB, GMIP, GNAI2, GPS2, HCK, HEATR5B, HEBP2, HIP1, HSBP1, IAH1, IFNGR1, IL10RB, IL4R, IMPDH1, IQGAP1, ITGB1BP1, KLF13, KLF6, LASP1, LMF2, LPXN, LRP10, LRRC63, LTBR, MAMDC2, MAN2B1, MAP2K1, MAP2K3, MAP4, MAP7D1, MCL1, MGAT1, MILR1, MLX, MOB3A, MSRB1, MTCH1, MYADM, MYRF, NAAA, NABP1, NCF2, NDUFV2, NECAP2, ORAI1, OSTF1, OVCA2, PACSIN2, PAFAH1B2, PAQR8, PBX3, PCBP1, PFDN1, PIK3R5, PLEC, PLEKHB2, PLP2, PNPLA6, PPM1M, PRMT2, PRXL2C, PTPN1, PTPN6, PTPRC, PYM1, RAB11FIP1, RABIF, RAC1, RBMS1, RELL1, RFX2, RGS14, RGS19, RHBDD2, RNF34, RNF7, S100A10, SAMHD1, SAT1, SCAMP2, SCN9A, SCPEP1, SDCBP, SDF4, SDHC, SFXN3, SH3BP2, SHKBP1, SLC25A24, SLC25A43, SLC2A6, SLC52A2, SLC66A3, SNX10, SNX14, SNX2, SNX20, SORT1, SPATA20, SSH2, STAC3, STX10, SYK, SYNE3, TANK, TCN2, THEMIS2, TINF2, TLE5, TMEM43, TMEM71, TMEM80, TMOD3, TMUB2, TNFRSF18, TNFRSF1B, TNFRSF4, TNFSF12, TPM3, TRIOBP, TSC22D3, TSPAN2, TUBB6, TXNDC12, UBE2A, UBE2D1, UCP2, USP4, VAMP3, VAT1, VPS29, WAS
Column: 41467_2019_11591_MOESM7_ESM.xlsx-d_VIM_regulon_genes-VIM
Caption: protein synthesis requirements of rapidly proliferating cells (Fig. 7f, Supplementary Table 4, Supplementary Data **5f**)  Supplementary Data 5

Genes (329): AAK1, ADA, ADA2, AGFG1, AGTRAP, ALOX5AP, ANGPT1, ANXA2, ANXA5, AOAH, APLP2, ARF6, ARL4A, ARPC5, ARRB2, ASAH1, ATP5MJ, ATP6V0C, AZU1, BCL2A1, BCL6, BGLAP, BLVRB, BRI3, BTG1, C12orf75, C1orf162, CALCRL, CAPNS1, CAST, CCL3, CD200, CD300E, CD302, CD34, CD36, CD47, CD52, CD63, CD68, CD69, CD74, CD82, CD9, CD96, CD99, CDA, CDC42EP3, CDK6, CDKN1A, CEBPA, CEBPB, CEBPD, CFD, CFP, CIMAP1B, CITED2, CKS2, CLEC11A, CLEC12A, CLEC7A, CLU, CNST, COTL1, CPSF6, CRIP1, CSF3R, CST3, CSTA, CTSB, CTSD, CTSG, CTSS, CTSW, CXCL8, CXCR4, CYBA, CYBB, CYFIP2, DDAH2, DENND10, DMXL2, DUSP6, DUT, EAF1, EEF1A1, EEF1B2, EEF1G, EEF2, EGFL7, EIF3L, ELOB, EMP3, EREG, EVI2B, EVL, F13A1, FCER1G, FCGRT, FCN1, FGL2, FGR, FHL1, FLNA, FLT3, FMNL1, FOSB, FOSL2, FTH1, FTL, FUT4, GABARAP, GABBR1, GAS7, GMFG, GNA15, GNAI2, GNG5, GNS, GPCPD1, GPR183, GRK2, GRN, GUCY1A1, H2AJ, H4C3, HERPUD1, HLA-DPA1, HLA-DPB1, HLA-DQA1, HLA-DQB1, HLA-DQB2, HMGA1, HMOX1, HNRNPA0, HOMER3, HOPX, HSP90AA1, HSPA1A, HSPB1, ICAM3, ID2, IDH2, IDS, IER5, IFI30, IFNGR2, IGLL1, IL10RA, IL17RA, IL1B, IL2RG, IMPDH2, IQGAP1, IRF2BP2, ITGA4, ITGAM, ITM2C, JAML, JCHAIN, JUND, KCTD12, KLF2, KLF4, LCP1, LENG8, LGALS1, LGALS3, LILRA5, LMNA, LSP1, LST1, LTB, LYST, LYZ, MACF1, MAFB, MAP7, MAPRE2, MARCKS, MCL1, MEF2C, MEST, METTL9, MFSD1, MIDN, MNDA, MPEG1, MPG, MPO, MRPL33, MS4A6A, MS4A7, MSI2, MT-CYB, MT-ND4L, MT-ND6, MT2A, MXD1, MYO1F, MYO1G, NAIP, NAMPT, NCF1, NCF2, NCOA4, NDUFB9, NEGR1, NFIL3, NFKBIA, NFKBIZ, NICOL1, NINJ1, NPC2, NRGN, OAZ1, OCIAD2, OTUD1, PCLAF, PDLIM1, PEBP1, PER1, PGAM1, PILRA, PLAC8, PLAUR, PLEK, PLEKHB2, PLIN2, PNISR, PNN, POU2F2, PROK2, PSAP, PTP4A2, RAB11FIP1, RAB31, RAB32, RASSF4, RFLNB, RGS2, RHEX, RHOB, RHOH, RNASE2, RNASE6, RPL4, RPL5, RPLP0, RPS3, RPSA, S100A10, S100A11, S100A12, S100A4, S100A6, S100A8, S100A9, S100B, SAT1, SCO2, SCPEP1, SDCBP, SEC11A, SELENOP, SEPTIN6, SERPINA1, SGK1, SH3BP2, SLC11A1, SLC25A37, SLC2A3, SLC38A1, SLC44A1, SLC7A7, SMIM24, SOD2, SOX4, SPI1, SPINK2, SPINT2, SPNS3, SRGN, SRSF10, SSBP2, ST3GAL6, STAB1, STMN1, STXBP2, SYTL1, TCF4, TCIRG1, TFDP2, TFPI, TIMP1, TKT, TLR2, TMEM167A, TMSB4X, TNFAIP2, TNFAIP3, TNFRSF1B, TNFSF13B, TPP1, TREM1, TRIB1, TSC22D1, TSPO, TSTD1, TUBA1A, TUBA1B, TUBB, TXNIP, TYMP, TYMS, TYROBP, UBE2C, UBXN11, UMODL1, UPP1, USP3, VCAN, VCP, VMP1, VNN2, VSIR, ZEB2, ZFAND5, ZFP36L1
Column: 41467_2019_11591_MOESM7_ESM.xlsx-e_RNF10_DEGs-Gene
Caption: protein synthesis requirements of rapidly proliferating cells (Fig. 7f, Supplementary Table 4, Supplementary Data **5f**)  Supplementary Data 5

Paper: PMC6694122 (part 1 of 2)
